Paper: PMC6288880
Gene lists read by software from the paper's tables and supplementary files (Rummagene). Names were converted to human gene symbols, whatever the organism studied; row order is not kept.

Column: 40709_2018_Article_92.nxml--Genes
Genes (25): C1QA, C3, C3AR1, C5AR1, CCL20, CCL28, CCL5, CCR6, CD163, CD19, CD38, CD4, CXCL3, CXCL5, CXCL8, CXCR2, IL10, IL2, IL6, IL6R, KRT8, LPO, LTF, PIGR, TLR2

Column: 40709_2018_92_MOESM2_ESM.xlsx-Additional_file_2-Unnamed_2
Caption: the gene expression changes measured in PBL and SCC, are accessible in Additional file **2**  Additional file 2: Table S2. ΔΔCq changes in gene expression of PBL relative to TW 0 or rather TW 16
Genes (12): C3AR1, C5AR1, CD163, CD19, CD4, CXCL8, CXCR2, IL10, IL2, IL6, IL6R, TLR2
